Paper: PMC7297853
Gene lists read by software from the paper's tables and supplementary files (Rummagene). Names were converted to human gene symbols, whatever the organism studied; row order is not kept.

Column: 12253_2019_757_MOESM1_ESM.docx-0-Antibody
Caption: cores were then punched out from the donor blocks. Immunohistochemical staining for CA9, CK7, CD**1**  (DOCX 13 kb)
Genes (6): KRT7, TFE3, TFEB, CA9, AMACR, MME
